Paper: PMC12721125 (part 120 of 164)
Source: Rummagene, which extracts columns of genes from supplementary tables. Genes are given as human symbols even where the study used another organism, and not in the table's order.

Column: peerj-13-20467-s006.xlsx-c5_go_v2023_2_Hs_symbols-Unnamed_545
Genes (307): NDN, LNPK, IFNGR2, OR4L1, RNF227, PAEP, MAX, EPHA8, HRG, LGALS3, GBP5, RAP1A, LRGUK, PTPRS, H4C2, FRMD3, NUDT16, GYPB, XPNPEP3, NEIL3, GRM5, VSIR, PRCP, RHBDD1, TOR1B, SLC9A5, PPP1R12A, INPP5K, UNC13A, KLKB1, LFNG, MYO1C, SLC11A2, DNM1L, PAF1, FGF10, KYNU, SLC44A2, KLRK1, SIAH1, NR1H3, SLAMF7, PACSIN1, PDK3, MZT1, LDAF1, ZPR1, HSPA2, HDAC6, RAPGEF2, TESC, PLA2G4D, NHERF1, PRAG1, SLC71A1, RHOU, RTN1, TBC1D32, MAPK3, HSF1, POU2AF1, MBD3L3, FES, IRAK2, ZFP36, GBA1, LDLRAP1, TCOF1, HMOX2, STX4, HIP1R, LRRC8E, STXBP3, MED12L, PRDM8, PTPN6, TAL1, SH3GL2, PDPK1, KCNA5, DISP3, PPP2R5A, SLC6A3, NLK, SUSD2, PLEKHN1, KRTAP20-1, VASN, TLR9, TMEM129, RTP2, GABARAP, TSHZ3, ZDHHC5, SRSF12, FFAR4, GAPVD1, TP53BP1, GOLGA4, RNPC3, MAP1B, TTC5, TADA2B, EMILIN2, PLPP5, VTN, TMED2, LILRA4, MIX23, GABRA1, SV2B, FASN, SBF1, P3H1, RIPK3, UCHL1, GSK3B, KCNB2, RGS4, SLC27A4, PIP4K2B, PDGFRB, PRDX6, IFNE, TSG101, FANCD2, SLAIN2, SEMA4A, POLG, OTOA, HSPA8, OXA1L, OR4K2, LRP4, PKD2L2, PAX6, NEO1, NTSR1, SIRT6, TBC1D8, PML, GCK, FZD4, IFNG, TLR4, PER2, RAD51, RAET1E, SCN11A, FGF13, RBL2, TFF3, POLE4, TERF2, PGM5, PPP4R3A, HTR2B, WNT9B, TSSK6, PMP22, NR0B1, SECISBP2L, TECTA, UBE2M, GGA3, MACC1, SH3RF1, TFR2, UBE2W, FGF4, VPS26A, USP17L12, PLA2G3, TM7SF2, RPS6KB1, MAPT, GAPDH, PROX1, TNF, H2BC1, SOX15, POTEF, MAPK1, KRT1, HAPLN3, GAS6, NEIL2, SLC35D2, PPP3CA, WDR44, NQO2, SLC28A2, NID1, IFNA17, UQCRC1, NOS1AP, EXOSC8, SEMA4C, GMCL1, KIF13B, VPS4A, IL4, KCNK2, IL4R, PCSK1N, TAF9, LAMA1, FLRT2, LRAT, NOX1, MCUR1, ERH, TADA3, GRINA, PSMA8, LATS1, SMUG1, SLC34A2, TREM2, IFNA21, NPNT, PAXIP1, GAR1, SEMA4F, PPM1E, LEPR, IGFBP5, FMO4, PDCD10, NGFR, FBXW8, FST, SLC1A3, STAT5B, IREB2, JUNB, TSPY10, ITPA, MINAR2, JAZF1, VPS54, MRPL19, TRIM22, MAS1, NOG, FNIP1, LHFPL4, TNFRSF11A, MTIF3, TBC1D3C, MRPL13, LVRN, TRMT2B, NLGN2, SOX10, HMGN3, SUN1, KCNQ1, MKRN2, NEFM, PTGER4, TGFB1, ICAM1, SRCAP, MIB2, SNX7, SLC37A1, IKBKE, NCKAP5, SNTA1, FOXO4, RPTOR, MAGEE2, TAB2, SPATA17, NEDD4, PBX4, OR8U8, PIAS1, NKX3-1, PGR, EPHA2, HAX1, P2RX6, TRIM24, RPN2, RRAGC, MAD2L1, PIWIL4, MSX1, MST1R, SLC9B1, IL1R2, TBP, GRIK2, PKD1, UFL1, PTPN1, MTCL1, NMNAT3, TTC8, FN1, GALNT2, LASP1, PROM1, MGST1, WASHC5

Column: peerj-13-20467-s006.xlsx-c5_go_v2023_2_Hs_symbols-Unnamed_546
Genes (308): SBF2, ZFP36L1, PCGF3, RTN3, RAPGEF2, TBC1D3D, MTOR, SLC9B2, HSPA9, TGFB1, RGS8, KDM1A, LCK, LMAN1, MAPK14, OR4K3, L2HGDH, TANK, TRIM28, SNTB1, HCN1, PYY, GABRA2, NEIL3, PNKD, H4C3, VWA1, FANCI, GATA1, GABARAPL1, VPS26B, UQCRC2, FLRT3, MYO3A, PREX2, PPP4R3B, PARP1, IFNA2, PDK4, PDX1, PTPRC, TAFAZZIN, FGF2, OR8U9, MARK4, SPATA7, TGFB2, PRKAA1, IL1RN, TMED9, PLPP6, PHACTR1, PTGFR, PAFAH1B1, TWIST1, MAZ, TNF, POLG, STXBP4, FNIP2, HNMT, NAA50, MAF, RADX, PKDREJ, HMGN4, SV2C, VTCN1, RNPS1, NID2, SORBS1, TMEM68, IFNA4, HCFC1, FOS, ESCO1, SUCNR1, TMF1, UBAP1, KCTD1, SH3RF2, P2RX7, EPHA7, NR2C2, PSEN1, WDFY3, IFITM1, NEFL, FCN1, TSPO, SLC8A1, NOD2, HSPD1, PFKFB2, PPP3CB, PLAG1, PTPN11, FSTL3, NUFIP1, XCL1, FGF8, FAU, PACSIN2, LATS2, TBPL1, MAP1S, HTT, MAGEF1, MELTF, NMD3, IL6, SMO, ROBO1, SLC11A1, TOR2A, SCAP, GCKR, KCNAB2, SLC39A13, ULK1, H2BC10, SEMA4B, PSME1, HSP90AA1, UNC13B, TUT1, MT3, TADA3, GTF2F2, MAGOH, SRSF7, FGF19, MBD3L4, FRMD5, SLC12A5, INS, PRDX6, NCKAP5L, PDCD6, MUL1, SLC2A4, SLC71A2, HSPA1A, PCSK2, DKK3, NLRP2B, HAPLN4, MID1, MIF, NLN, NCKAP1L, GCH1, SNCA, TP53BP2, JUP, SEMA4G, MED13, HMCN2, RAPGEF3, GRM6, MLIP, TBX1, IFNG, LRRN4, LHFPL5, PPP4R4, SRPK2, PKHD1, SERBP1, MTSS1, POTEI, NSDHL, PPP1R14D, RRAGD, PEA15, SHANK1, NR1H4, RHOV, KMT5B, MATR3, GSN, SLC35E2B, IFT57, LEPROT, SLC16A1, JAK3, TENT4A, SLC44A3, RAET1G, SOX15, PAXIP1, JDP2, NHEJ1, KRTAP20-2, STC2, UIMC1, UBE2Z, SVIL, RRM1, GAST, TRIM27, GGCX, TERT, NOX5, FZD5, TESPA1, TRMT44, PELI1, WDR81, FOXP1, LGR4, TRPA1, LRP1, NOTCH1, TFRC, PPP2R3C, YAE1, TTLL5, TLR5, RHOB, OTULINL, SOX4, NR3C1, KIR3DS1, TSPY2, NEK2, SLC37A2, LIFR, SLC25A1, ZNFX1, PACS1, GBA3, VASP, MRPL2, PGRMC2, EXOSC9, NDRG3, NES, IL10, GOLGA7, MLH1, PLN, MITF, SLC28A3, GMCL2, SUPV3L1, MATN1, KCNC1, SEMA4D, RELN, LPAR1, NUMA1, RSPH1, TRIM23, GALNT3, UBQLN4, PLA2G4E, FGF14, GRK2, LRP5, PIN1, LRPPRC, ISG15, PKN1, NMRK1, TAF7, PKD2, OR4M1, TBC1D5, POLG2, SCX, FMO5, USP17L13, TNFSF11, IRAK3, IL4I1, GAS1, EMP2, EPHB1, GRIK3, IHH, KLRC4-KLRK1, PPM1F, NF1, RTP3, POSTN, WASF1, GAREM1, PIP4K2C, TRIM5, MRPL14, VPS4B, LARGE1, ZSWIM8, SIAH2, PWP1, TBX18, HDAC7, NPPC, MAG, PROM2, IFNLR1, RNF25, TENM4, KRT10, FEZ1, LILRA5, NIPA1

Column: peerj-13-20467-s006.xlsx-c5_go_v2023_2_Hs_symbols-Unnamed_547
Genes (306): SLC8A2, SLC18A2, IGF1R, MMP12, FCN2, PACSIN2, PPP3CA, FUS, RNF26, KLRF2, NF2, WDR45, TOR3A, TNFSF15, HSP90AB1, PCSK4, PCGF5, GOLGA7B, SRSF9, GGTA1, GAS6, FGFR1, MTPN, TP73, POLR1A, GALNT4, POLG2, GNPDA1, SLC25A10, LCN2, MLX, SORL1, GATA3, HCN2, TP53, SPHK2, PLA2G1B, KAT2A, MALSU1, MX1, SIRT2, PFKL, IL6R, FZD7, OAZ1, GABRA3, NCKIPSD, LILRB1, MED13L, MLEC, NDNF, HMGN5, KMT5C, ULK2, SUN2, PLA2G4F, VPS28, PHB1, NPPB, TLR6, HCN1, LRFN4, TNFAIP1, RALBP1, RET, SLC2A8, PTPRJ, FNTB, TGM2, H2BC11, NABP1, HSPA1B, TIGAR, HUS1, PKP2, EMX2, UBR5, RRM2, METTL21C, MMRN2, RIN1, NXN, SYCE1, LHX1, TET2, IFNG, FAP, SEMA5A, MYO3B, POTEJ, HTR1B, KRTAP20-3, PRELP, TCFL5, FOXA2, TNC, HSPB1, FPR2, IGF1, NMT1, MCIDAS, SLC16A1, NFKB1, LGR5, PTPN14, TXNDC12, PER1, NMRK2, GCLC, PENK, DNM2, TFAP2A, MBD1, PRKAA2, SLC37A3, KRT12, VWA2, TRIM6, TRIM32, KDM1A, TBC1D4, PPP1R15A, TGFBR1, KCNE1, P2RX1, ESCO2, RAET1L, RAB10, SHANK3, SF1, HNRNPR, SUMO1, PRICKLE1, PAK1, PEBP1, SCEL, IFNK, PTGIR, P2RY1, RSPH6A, UPF1, FMN1, PACSIN3, NR1I2, OR4M2, SPACA3, NEK4, MID2, PPARA, GTSE1, ZNRF1, SPC25, JMJD1C, MDFI, SEMA4F, LRP2, SNX14, MAN2A1, PRPH2, NIPA2, KHK, MRPL20, TBC1D32, HCFC2, IL10RA, MAVS, SDC1, TRPC1, MAFA, PRDX3, FEZ2, ISG20, VTN, PPM1G, XCL2, WDR83, GCH1, ZFP36L2, NKX3-1, LILRA5, NLRP6, MTSS2, TBC1D7, TRMT5, SCD, STK11, TENT4B, PMS1, MAPK15, SLC50A1, PDGFA, TBC1D10A, OR4K5, NSFL1C, TFB1M, PWP2, LARS1, UQCRFS1, FOSL1, NECTIN2, PKHD1, LHX8, EPO, FRMD7, KCNC2, GSTP1, PINK1, PHACTR2, LGALS3, TUT4, HOGA1, TRIO, NPAP1, NEK7, RAPGEF3, SS18, SLC15A4, TBX2, PIP5K1A, SYBU, PLSCR3, PLCB1, NEUROG3, IL4R, PAFAH1B2, PDPK1, TAF10, GRK3, UBE2I, PBRM1, MAP2, IRAK4, FBXL2, NODAL, NPTN, FGF19, HDAC9, RUBCN, TBC1D3E, FGF21, SEMA4C, SLC29A1, MTCH2, UNC13C, USP17L15, LCMT1, TBX18, SLC39A1, RAPGEF4, MIXL1, UNC13B, IL36RN, KIT, LRRC43, NUP153, VCAM1, TRPV1, PPP3R1, MBD3L5, TWF1, TMEM106B, GCNT2, GABARAPL2, GRIK4, ROCK2, FOXP3, LTA, EPHB2, MAGEH1, NOTCH2, WDR47, PPP4R3C, RHOQ, NOX1, GRP, H4C4, TUB, PKNOX1, PSME2, MRPL15, SLC9C1, DKKL1, SNTB2, RTN4, SLC25A14, PSMG1, IFNA21, SOX2, IL10, LBX1, SH3RF3, IFNA5, NR2F2, EXT1, GAS2L2, LRP6, WAS, SLC44A4, LMAN1L, PARP15, RHOU, LRP8, PNOC, RTP4, YIPF5, INSM1

Column: peerj-13-20467-s006.xlsx-c5_go_v2023_2_Hs_symbols-Unnamed_548
Genes (308): KITLG, MTRES1, LHX2, TNFAIP3, SYK, PTPRS, PARP9, LTBR, USP17L17, LMAN2, NPHP1, GCSH, HSPD1, SLC37A4, MRPL21, PPM1H, MLXIP, PHACTR3, PHB2, FRMPD2, PPFIA2, TNF, SSRP1, KDM1B, NDUFA13, ERBB2, LRRC24, MAGEL2, IL7R, P2RX7, EPHB3, TF, TCF21, FRS2, KCNJ8, NPPC, GZMA, PPARG, GAS6, LDB3, GRPEL1, TSPY3, TRPC4AP, LRRC61, UACA, KRTCAP2, PRF1, MBD2, KRTAP20-4, HDAC1, SEMA4G, SCN5A, MAPK3, VWF, TCAF1, TENT5B, NR5A1, IFNA4, TRIM34, MTUS1, IL5, NPAS4, SLC22A13, ZNRF4, TGFB1I1, PGR, SOD1, VCL, GATA1, OR4M2B, THADA, TPT1, TKFC, WHRN, RAG2, NMB, SYCE2, SLC30A10, FN1, FEZF1, LHFPL2, UNC5A, TAF12, FSHB, PRKAR1A, SIRT3, MX2, KRT13, SPDL1, PMS2, TBX20, SYCE1L, STOML2, MKNK2, DLAT, HSPA9, FZD8, PLA2G5, NFU1, MFSD2A, NFATC1, RIGI, TBX1, PLXNA1, MME, IGF1, ITCH, H4C5, SOX9, MN1, TYMP, H2AX, WDR45B, PARD6A, NDE1, ESPL1, MC1R, PPP1R15B, SSTR2, RAB13, GBA1, RIN2, MED14, WDFY4, SLC25A11, NUBP1, FPR2, PCGF6, MTDH, KL, PPP5C, PAF1, MAPKAPK5, MYOC, PTPN2, SPHK1, NECTIN3, NOX4, SLC29A4, PLA2G10, RTP5, QKI, ENAH, SLC9A7, FGFR2, HCLS1, UNC5C, PSME3, SHH, NLRC4, PCYOX1L, NMT2, SF3B1, HYAL2, GALNT5, SLC8A3, RUVBL1, PFKM, PSEN1, HTR2A, RIC1, PISD, LETM1, FYB1, NR2E1, GNRH1, TULP1, ZP3, NABP2, RASA1, PCGF1, PRKAG2, RFC2, PGC, USH2A, NFKB2, H2BC13, IGF1R, PRKACA, OAZ2, IL12A, OR9A2, GDF2, EXT2, RUFY4, TUT7, MDK, MNDA, DNM3, THBS1, FOSL2, VWC2, HNRNPU, FBXL20, IRF3, HSPB1, SNTG1, MIER1, RANBP9, SWAP70, GABRA4, KBTBD8, MAP2K1, SLC60A2, YME1L1, LILRB2, PAFAH1B1, LILRB1, SEMA5B, TOR4A, INSR, OR4L1, NISCH, NR1I3, RAPGEF5, SHARPIN, PRKAB1, TMEM201, PIP5K1B, VPS29, LHCGR, PELI2, UCHL5, PDGFB, NEXN, POLR1B, ZMIZ1, PKP4, PMAIP1, TRPC3, GOLPH3, TBX19, TOM1L1, HMGXB4, RRM2B, GIMAP1, TRPM6, IFNA6, GRIK5, SLC44A5, LARS2, NNAT, TRMT6, NUSAP1, PPP3CB, KRT1, IL11, KCNC3, GATA4, PDXK, MBL2, HPD, RUSC1, SPG11, SEMA4D, PAFAH1B3, SLC25A27, UBL4A, LEP, TBC1D3F, TPH1, FARSA, STK3, HCN3, SAXO6, PPP3R2, JMY, LRP1, POLR1A, SLC39A12, TCP11, TBC1D8, WDR91, MAP3K10, HELT, PLCB1, SLC1A4, SELENON, FGF20, NNMT, TGFB1, FCN3, KLRK1, HUS1B, ROR1, SLC9C2, NPM1, FGF23, TFB2M, IFNL1, SLC18A2, USH1C, GRM5, OGDH, NIN, IL4, TLR7, PTGS2, GCHFR, LRP8, MRPL16, IGF2R, RNF31, MAFB, PAK1, PTCH1, SCD5, PKIA

Column: peerj-13-20467-s006.xlsx-c5_go_v2023_2_Hs_symbols-Unnamed_549
Genes (306): VAC14, GCG, PHEX, HYAL1, NFKBIA, H2BC14, WNK4, FGFR4, TPD52L1, IGSF6, LRRC4B, SLC9A8, TRPM7, GDF5, TLR8, IBTK, LSS, LHCGR, TFE3, KMT2A, NPHP1, PDAP1, FRS3, WIPI1, UNC5B, RUBCNL, KRTAP21-1, RNF34, LILRB3, NUBP2, UBE2B, MAP2K2, MAP3K11, PCGF2, PDGFC, PRKAB2, MICU1, PAK1, UQCRH, PHACTR4, IGF1R, HDAC1, SMAD7, NOS1, HOMER1, UBXN2A, MNDA, JPH2, TULP3, SYCE3, RARA, KDM2A, MNS1, TCP11X1, DRC4, NPPB, TRMT61A, PPP1R16B, TNFAIP3, PTCHD1, MDN1, SEMA4C, FGF21, NACC2, ZNF366, UFL1, IL12B, NPHP4, HAP1, TBX18, VWF, FH, MDM2, INSRR, SLC25A12, JKAMP, GRIN1, ZMPSTE24, TSPY4, HTR3A, MOG, HTATIP2, PGLYRP1, POLR1B, USP17L24, SEC16A, S1PR2, HPRT1, MKKS, WDR81, WAS, KCNC4, FUT7, GNRH2, MLF1, TBC1D3G, TKTL1, MTUS2, PRDM1, ENG, SLC38A1, MTRF1, NVL, GAD1, SPAAR, WDR47, UCN, LIAS, NPR1, TGS1, GATA2, MRPL22, GOLPH3L, STPG4, STAMBP, GJA1, KCNN2, SCP2, PMPCA, SLC4A7, MFSD2B, USP17L18, LRRK1, SLC26A5, NRCAM, GALNT6, PPM1J, LDLR, MARS1, NRIP1, OR4M1, PKMYT1, GABRA5, MAP2K5, FARSB, GRN, SHH, PRKCQ, ERBB3, PER1, NPC1, LARGE1, POLR1C, GCKR, PRKCD, SPTBN1, PARK7, FZD9, TYMP, H4C6, PFN2, PRAP1, SEMA5A, SNTG2, FOXP1, ESRRB, PIP5K1C, PLCB2, SYN1, TRPC6, FNDC3A, STK4, LHX1, SEMA6A, FZD4, ROR2, SLC39A3, OR4N2, RASIP1, SF3B6, TICAM1, PCMTD1, LACC1, TP53, RAB1A, P4HB, TCAF2, SNAP25, EXTL1, POU4F1, PSMG2, PRKAR1A, PPM1A, MAPRE2, MUL1, TRIM38, NR2C1, NDUFAF4, TGFB1I1, THY1, SLC1A1, SIRT4, PLA2G7, PSEN2, PLA2G2A, EPHB4, PEAK1, NKX2-5, USP17L2, VSIG10, DLD, SAMD4A, LFNG, SYCE2, IFNA7, SORBS2, RILPL1, SHOX2, MKRN2, RXFP2, ILF3, HSPB2, TRAPPC2B, NFX1, TMEM230, NMBR, FRK, WNT1, KLF1, SMIM31, SEMA4F, QTRT1, LSM14A, FEM1A, TFAP4, SLC2A10, FEZF2, NF2, LILRB2, LMAN2L, NAPA, LILRA3, KCNH1, IL11RA, RXYLT1, TAF2, IFNA5, MIF, MRPL17, FUCA1, HDAC2, MBD3, RIN3, NMNAT2, MAFF, RIOK3, THBS1, SLC31A1, MCPH1, VPS33A, PPFIA3, RAPGEF6, PAIP2, OGDHL, PRF1, LINS1, NNAT, IRF8, GATA5, PATZ1, TBX2, OAZ3, TBC1D9B, NDEL1, NLRP1, RAPGEF5, TPH2, HMX1, DPH6, SPEF1, MMP25, PITHD1, TBX5, NFIA, OR9A4, PTPN22, SLF1, IFNL2, PHOX2B, FSCN1, IGF2, GDAP1, MED15, PUM1, PLXNA2, RFC3, FBXO9, HSPB1, IL6, SPHK2, FGFR3, HEMGN, LXN, KRT14, NEK2, HCN4, SYDE1, LDHA, GRPEL2, LRP5, KLF5, NNT, PRKCB, SUCLA2, TOPORS, MYD88

Column: peerj-13-20467-s006.xlsx-c5_go_v2023_2_Hs_symbols-Unnamed_550
Genes (311): NOCT, SLC39A14, LEF1, NSUN2, GOLT1A, TCIRG1, LIF, IP6K2, FSCN2, SLC25A13, GDF1, FZD5, VAMP1, FOLR1, NFIB, HOMER2, PPP1R9A, TBX20, SORCS2, ROS1, SUDS3, PEAK3, IL6R, SBF1, MECP2, NFKBIB, UBXN2B, STK11, RASGRP1, PDGFD, GSC, TBXA2R, DPYD, SLC38A2, MCU, NAPB, H4C8, MARVELD3, XRN1, IL10RA, KCTD6, GDF6, SLC33A2, MARS2, PRKACA, LARGE2, SYCP1, MNAT1, OR4N4, TBC1D3H, RNF38, GAD2, EXTL2, PCNP, HPSE, IFNA6, MOAP1, SUCLG1, VSIG10L2, TFRC, IFNA1, OGFOD1, USP17L19, ZMYND10, HES1, KMT5B, PALM, S100A10, GATA3, TPI1, MDM4, LDHAL6A, WDR83, TIFAB, GCLM, PTPN23, WLS, UBE2D1, MICU2, NRDC, FCER1A, FGF23, HSPB6, RIPK2, TRAF2, NDUFS3, SLC1A2, MRPL18, KAT5, NDRG1, NR2C2, PICK1, MORC3, MYO1C, SORBS1, TIMP1, HFE, PLA2G2D, QTRT2, PHB1, ILRUN, TNF, SYP, FGD1, STIM2, ZNF703, GABRA6, OR9G1, SEC23A, FXR1, TM9SF4, PAWR, LILRB2, RILPL2, HARBI1, IGFBP3, PSMB4, JUN, LGMN, SPI1, PAM16, IFNL3, SERP1, EPHB6, USP26, HTR3B, KRTAP21-2, MTRF1L, IKBKB, MEF2A, OR4M2, HDAC2, ID2, ERBB4, TRMT61B, PRKCZ, ENKUR, IL12A, SUPV3L1, NOX1, TBX19, TDRD1, FSHB, FXN, SAMD4B, PGLYRP2, GABRA5, TLR9, MYDGF, PLAAT3, PANK2, MAP3K12, HMX2, RAPGEFL1, PPM1K, TRAP1, SPAG6, PRDM9, SEMA4G, TGFB2, NMS, MX1, GATA6, PRDX1, IL7, LTC4S, NUDCD2, KCND1, SMAD4, PJA1, NPM1, RFC4, PLAC8, LHX2, NOD2, TSNARE1, TRPM5, LILRB4, PIP5KL1, GJB1, THAP9, NLRP5, SAMD14, NAE1, TIA1, IL12RB1, MAP3K10, MMP25, FBH1, MAFG, LYN, PLCB3, TCHP, HTRA2, MINK1, RINL, HDAC5, SMPD3, SLC52A3, SPEF2, IFNA8, PASK, WIPI1, MLLT3, PCGF3, FUT1, KLF11, MED16, LRRC4B, TAF4, LMX1A, UNC5C, SPTBN4, UHRF1, MR1, NPR2, KLF6, MMP8, FGGY, NOS2, PRKAR1B, FEM1B, WHRN, MRPL23, TSPY8, RAPH1, SYNE2, KRT15, NWD1, TNFRSF1B, TFPI, PLCB1, VPS33B, POLR1C, HAND2, NPPC, RBM15, PMPCB, FGFR4, PUM2, SMN1, MBD3L1, PRKD1, H2BC15, TSSK1B, PPFIA1, SOCS3, GBF1, SLC5A7, LRRC7, GALNT7, NPHP4, POLR1D, LRRK2, UQCRHL, GRIN2A, NELL2, SLC30A8, PHIP, FOXP3, OCLN, NLRP12, WNT11, SIRT5, WNT10B, PTEN, NFASC, PHLDB2, SCPEP1, SCCPDH, DLG1, RAB1B, SLC2A13, TPX2, NPNT, SYCE3, LIME1, UGT1A1, FICD, PLXNA3, PRKCSH, GSDMA, UNC13B, KDM2B, HSPBP1, NFXL1, LAG3, IRGM, PSRC1, GOLGA2, PYCARD, TRIM5, PCSK9, MAP3K13, SEMA5B, SHTN1, SEMA6B, ESX1, PRKCE, LZTFL1, PPP1R9B, SHFL, SIAH1, PITX1, USP27X, PPP1R7, TWIST1, TRERF1, TOR1A, LMBR1L, PDGFA

Column: peerj-13-20467-s006.xlsx-c5_go_v2023_2_Hs_symbols-Unnamed_551
Genes (308): PRKACB, SLC60A1, MTRFR, TRAF2, IKBKE, EXTL3, TGFB1, FCER1G, PCGF5, PRKD1, PIK3C2A, PANX1, MAG, ING1, ZNG1E, PTEN, MEF2C, THRA, NFKBIL1, LOXHD1, MX2, SCAPER, ERCC2, PPP2R5B, TBXAS1, RFC5, MICU3, MIOS, GSK3A, IRS1, HOMER3, NUDT21, MAML1, TPK1, NPR3, TPGS1, TAC4, SQSTM1, GCC2, S100A9, SPG11, LILRB3, SIRT6, SLC1A3, VAMP2, IFNA7, USP17L2, LRRK2, MYH10, NMT1, TSSK2, UIMC1, LHX3, GFER, PLXNA4, IL13, SETD3, PLK1, PRIMPOL, DQX1, WIPI2, HES2, KBTBD6, THG1L, GORASP2, PTCH1, PNPLA8, TBX2, PDGFRB, GATA4, JUNB, FEM1C, PAM16, PLCB1, TIGAR, GDNF, UNC5D, HDAC6, WNT4, HSPG2, YKT6, OPN3, VPS35, MS4A1, EPRS1, DLG2, MED1, UTP11, PRDX2, PPM1L, PLCB4, PRSS16, PVR, PTPN5, LIN28A, ID4, SEMA6A, PIAS2, IL12B, ROCK1, UQCRQ, SEMA5A, LMBRD1, PAX8, WASF3, KRT16, FH, SIAH1, MNX1, SMARCC1, RBP4, LCMT2, PLA2G2E, UBE2N, GDI1, SMAD2, PRKAR2A, OR4M2B, SLC2A9, GALC, NOSTRIN, WNT3A, PPFIA2, KCND2, MAP3K13, IFNL4, GATAD2A, MRPL24, HASPIN, GDF10, KMT5C, ETAA1, GABRB1, SHMT1, TDRD12, PFKFB1, TBX3, SLC38A3, NTRK1, SYCP2, LZTS2, FZR1, TRIP13, MBOAT4, MRPL19, SCN8A, KEAP1, OR9G4, TMEM102, OR4N5, TMBIM6, SMPD4, LEFTY1, PDGFB, SURF1, PAX5, MEIG1, PDLIM7, H2BC17, LIG4, SYT1, NRG1, LIPG, MMP26, PDCD6, SLC33A1, PPP2CA, SEMA6C, NPR2, RIT2, KDM4C, NPR1, ENO4, IL10RB, LTF, TIMM50, TRAF3, TNFSF4, FGD2, FOLR2, PHPT1, UGT1A4, MDK, NPHS1, MAZ, LIF, TIMP2, MMP9, HTR2A, SUPT16H, TBC1D3I, HTR5A, NUMA1, PTF1A, SIAH2, TRIB1, SDS, SPINK5, RPS3, RB1, PYGL, TMC1, GJC1, TGFB3, RNF39, TUT1, PLCL1, LDHAL6B, HTT, HDAC3, POLR1E, MED17, FYN, NR2E1, RBPJ, IL6ST, HMX3, SUCLG2, SPAG9, SSPN, PAQR3, NEFL, MAX, SLC25A19, WFDC1, HJV, MBD3L2, WNT2, ZNF764, PHB2, NOS1, MAP4, HSD17B10, PROC, FGG, RIMS1, FSCN3, SYCP1, NAV3, USP28, NFIC, STMN3, FXR2, LYPLA1, SOCS5, SCARB1, SPICE1, KRTAP21-3, PITX2, TP53, NPEPPS, FUT2, TSPY9, NLRP2, SMAD7, LRRC26, OARD1, NEURL1, TRMT9B, GALNT8, FPR2, IPO5, MMP14, PPP3CA, OGFOD2, PALMD, IFNB1, IFNA10, TAF5, NBN, SDHA, NPC1, MIXL1, TCTN1, UGCG, SLC5A8, PHB1, KLF15, TWSG1, GRIN2B, FBXL12, RASA4, FIGNL1, NEFH, RAB25, SEC23B, MPHOSPH9, SMN2, LAMP1, TRPV2, NFATC4, VTN, PJA2, IGFBP5, KDM4A, MPC1, KLHL25, GSDMD, TERT, TRIM58, N4BP1, INAVA, HAX1, POLR1D, FSHR, GOLT1B, RALY, H4C9

Column: peerj-13-20467-s006.xlsx-c5_go_v2023_2_Hs_symbols-Unnamed_552
Genes (301): TGFBR1, PNPT1, POLR1E, OGFOD3, UBE2W, SLC38A4, FZD10, TAF5L, LRRN1, MFN2, GCGR, NCAPD2, SIAH3, MAP3K21, N4BP3, SKI, PPP2R5A, PROS1, MCAM, PAX6, GFM1, PRKN, VPS36, PLK2, MMP3, USP29, WNT1, LTK, HUWE1, TYROBP, HAUS1, SFMBT1, GFI1, SMG1, HTR2B, LRRC38, UNK, TPO, TMC2, MAZ, PTPN6, IL7, VWF, MPC1L, ROCK2, THRB, STRN, SCRIB, IL11RA, IFNA13, FUT3, TMEM126A, RNASEK, MED18, OR9G9, SLC39A13, HLA-A, MYBPC1, GALNT9, HVCN1, TRMU, SYCP3, HPCA, NOS3, NEFL, OPRK1, HES3, JUND, OR4P4, GSDME, MED12, SEMA6B, ZC4H2, TMED10, TIMP3, TBC1D3K, NQO1, IRS2, GNAI3, LMNA, MACF1, RECK, KRT17, VDR, INS, TRAF4, KDM5A, TPD52L2, TNIP1, GPR149, SPIRE1, LCT, FST, NUMA1, GAPDH, PFKFB2, SMOC2, NLRP3, LMBR1, PPFIA3, PRKCD, MRPL27, NBDY, MYH14, TRPV3, LIAS, FGD3, TDRD5, HNF1A, RBBP6, KPNA6, HAMP, PVRIG, HTATIP2, NES, SRP14, VPS18, SYCP2, PID1, KDM6B, GSK3B, SMAD3, KBTBD7, FA2H, FSD1, NPRL3, RASGEF1A, PHLPP1, SPART, MSTN, TSSK3, RAB14, FBXL13, WDR93, MBD3L2B, MMRN1, LILRB1, IFNE, NOS1AP, MOBP, SEBOX, PITX3, HSP90AA1, SNAP29, PRKAR2B, SLC60A2, LAPTM5, NUDT1, NUP107, ING2, IFNA8, YME1L1, IL15, PRELID1, NANOS1, SYT10, NFIX, SLC24A2, GABRB2, SPN, LITAF, LRRTM2, PKD1, HCAR2, MAP4K4, PISD, PCSK9, NPM1, PTCHD3, TPRG1L, PRDM14, NMT2, OR4N2, SIN3A, PLCD1, TCIRG1, TGFBR2, KHNYN, FKBP1B, SMURF1, FCGR1A, TRIM6, EVI2B, FGR, NOS2, UNG, PPP3CB, FIS1, PAQR5, FETUB, GOPC, NFIA, PDZRN3, WNK1, HDAC4, DLST, PDXK, UMOD, RNF4, PLA2G2F, IER3, KLRC1, SLC30A1, TBX4, NR2E3, KRTAP22-1, TACR1, RAMAC, IL12RB1, PEAR1, TTF2, KCND3, SLC27A2, TCAP, NPR2, SESN2, PPM1M, MSH2, UNC45B, SHMT2, THUMPD2, SUPT5H, RGCC, MMP21, TCTN2, NPHS1, SDHB, USP17L20, PICK1, FOLR3, PRKACG, PLXNB1, NKAPL, MRPL2, IPO7, TSPYL1, PTPN11, ERCC3, GRIN2C, OASL, IGSF10, XBP1, TESC, IFNW1, SRC, PCK2, LEMD2, MED1, MCCC1, TRIB2, TRAF3IP2, RC3H1, FRK, IKBKG, PLCB2, TBX20, PRSS2, NRP1, PHB2, GDNF, WNT2B, RAP1A, MMP11, H2BC21, KLF16, FYN, RPTOR, PCGF6, LPIN1, TMC8, GATA5, SEMA6D, LYPLA2, LDHB, NFKBIZ, SEC31A, PARD6A, GDF11, G3BP1, PIK3CD, POLR1F, MEFV, SULT1A1, MAML2, HDAC9, SAMD9, RIMS2, YIPF1, PLCL2, ENPEP, PRKG1, PDPK1, DRG1, NPHS2, GATAD2B, ERBB2, PALS1, SEMA5B, SCFD1, LMF1, LMAN2

Column: peerj-13-20467-s006.xlsx-c5_go_v2023_2_Hs_symbols-Unnamed_553
Genes (304): GRIN2D, PRND, USH1C, RIPOR1, EVI5, GDI1, PCDH8, OR51E2, WNT3A, RC3H2, SLC30A8, DRG2, IL12B, TMCO1, GORASP1, HDAC5, SEMA4B, MSX1, HCK, HES5, GBX1, NFKBIZ, FBXL14, TSPYL2, SNCG, PTPN6, KLRC2, MEF2C, POLR1F, USP17L21, WNK4, TRIM24, MOG, PPA1, SEMA7A, ZDHHC6, NEUROD1, SRP19, SIPA1L1, NR2F1, LRRC52, PTPRS, PLAA, GABRB3, GALNTL5, SPIRE2, RASGEF1B, PCBP3, TDRD6, TMC1, PEF1, TBX5, PDCD1, RPE65, SUPT6H, LDHC, KDM5B, LITAFD, IFFO1, NUP133, XCL1, SAMM50, RSPO1, TMED2, YIPF2, PPP3R1, HDGFL3, SNCA, MAML3, SLC24A4, RBM10, KIF11, GFM2, MAD2L1, INHA, TLR3, SPTA1, PRKAG1, PIK3CG, PREX1, PITPNM1, SLC30A10, THEMIS, NR2E1, MYH9, HRH1, SGCA, FUT5, TSSK4, THUMPD3, HYAL1, NKX2-2, PIK3CB, OR4Q2, MMP9, PIK3CA, STAT3, SYT17, LIF, NUP62, SPG11, OR4N4, PKNOX1, TACC3, SEMA6C, MNDA, PECAM1, TPI1, SNAP25, NPEPL1, MMP8, IGF1, MRPL20, PLA2G5, NR0B2, PFKFB3, MPC2, SCGB1A1, MAP3K5, PIK3AP1, NLRP14, LEP, TACR2, NR0B1, GDF15, MEFV, PRKN, LRSAM1, TACC1, SRCIN1, NUP107, NAGK, TEK, TIMP4, NPY1R, SELENOF, PRKCD, HLA-B, MED19, TNIP2, PYCARD, SULT1A2, GSG1L, PLCE1, GH1, GAK, UBE2Z, STRN3, LPO, USP33, GATA6, GFAP, PPIF, FKTN, USP37, VPS35, RNF40, NEFM, PLK3, PTGS1, RAMACL, NANOS2, ENPP2, NMUR1, IL12RB2, SLC3A2, TRNT1, PRDM16, PIK3C2A, NSG1, SMAD4, OR9I1, JUP, MAP6, HSP90AB1, VNN1, MRPL28, NFIB, FSIP2, IRS4, SLC71A1, MYBPC2, LYN, PLEKHM1, GAPDHS, IFNA14, LRRN3, MCEE, TRAF6, PAQR7, PLXNB2, GABPA, SLC27A5, HAVCR1, TAF6, LMF2, RAP1B, NRAP, FOXA1, TRAK1, FITM2, POLR1G, MBD1, IQGAP1, NCK1, SLC38A5, LAT, FABP3, UBE3A, FHL2, WASF2, SGPL1, VPS37A, TCTN3, SDHC, LMBRD1, TBX3, ERBB3, WNT3, SEMA6A, KPNA7, FUCA2, MAP1B, SLBP, IFNG, PCID2, LMO7, TSPAN13, SELE, IL10, OXNAD1, KRT19, LNPEP, H2BC3, FSTL1, FHL1, MBD3L3, PARK7, NOS2, KRTAP22-2, SLC61A1, SYT11, GPR3, TBC1D3L, STAC3, YME1L1, FGA, HNF1B, GOLGA1, PLCD1, IL16, PPFIA4, FZD1, TMSB4X, OLA1, IFNB1, RGCC, MUL1, PRKCG, FCGR2B, NCAPD3, MAPK14, PTPRC, TGFBR2, HAUS2, PDYN, KLF2, SIRT1, ZNF385A, PRSS57, NOS3, PPP2R5D, MCC, HYAL2, FZD4, NTN1, THBS1, TRPC1, IL7R, GSTP1, LIN9, PPM1N, RAB1A, FGD4, SNAPIN, IPO5, TWNK, NPM1, DMAC2L, TRIM65, SMPD3, PROZ, UPF1, KCNE1, USO1, ROCK1, TMF1, UPB1, PCLO, ERCC5, KCNE2, NMU, RGS14, KDR

Column: peerj-13-20467-s006.xlsx-c5_go_v2023_2_Hs_symbols-Unnamed_554
Genes (303): FURIN, SLC30A2, USP17L22, KRTAP23-1, PCSK1, PPT1, PER2, ZMPSTE24, DNAJC30, SEMA4C, IFNGR1, PROX1, USP1, FKBP1A, SIRT1, NLRP5, PAQR8, PIK3CG, SAR1A, PRRG1, RSPO1, IFNA16, GABRD, FGD5, PLK1, SNX10, POLR1H, LRRC55, WNT10B, PTK2, NKX3-1, MCTS1, MBD2, H2BC4, SPRY1, PARL, ORC4, IL12RB1, TLR4, PFKFB4, RHOA, NRP1, IL17A, PER1, TRPT1, ORAI1, THOC5, PPFIBP1, ERBB4, IQGAP3, NMUR1, PRKCB, IGF2, NFATC4, LLGL1, STRN4, KIF12, SNAPIN, MSTN, GRIN3A, FBXL15, NSG2, LAT2, IGF1, IL12A, RAB29, SOCS1, HYOU1, NR0B2, MED20, EOMES, RBM11, PRKCE, ITGA2, ZNF804A, FZD7, SLC4A1AP, YKT6, SMARCB1, INHBA, HLA-C, NOX4, FIGNL1, PTPRJ, GH1, KAT2A, PDCD1LG2, KIF16B, MEGF8, PRNP, POLR1G, NEK2, MMP24, UBL7, SLC25A46, TGIF2, GDI2, WNT7A, SDHD, VPS37B, PRF1, RBBP6, SYT12, EXD1, KCNE2, MAMSTR, SUV39H1, NUP153, YES1, LIPA, IPO7, STAT4, PUM1, HES6, HRH2, SCOC, GTF2H2, IAPP, SLC39A4, SORL1, OXR1, LPAR1, TACC3, RASGEF1C, SLC35B4, NGEF, USP9X, PRTN3, FGB, HCLS1, LDHD, PLCZ1, TSSK6, KRT2, TRIM32, PYGO2, PLK5, NR1D1, MRPL21, NOD1, MBLAC2, MFSD8, GHR, SGCB, IL13, PIK3R1, GBX2, TDRD7, FIS1, LRRTM1, TRAF7, PIM3, NFRKB, USP44, TOE1, TNIP3, MPST, TEKT1, MRPL3, PITPNM2, LMO4, DSTYK, TSPYL4, NOX1, THY1, FZD10, TMC2, USP50, GABRR1, HAUS3, MCTP1, NUP93, NCAPG, WNT4, MAP3K9, GOLGA2, PLXNB3, TNC, ICAM2, PLCG1, RPL23, USH1G, GBP2, MSX2, RGS2, MPIG6B, FTCD, SRC, MYL12A, SKIL, PCGF1, GDF2, GORASP2, LEP, PPOX, PM20D1, MORN2, TSKU, RYK, UBA1, TMEM106B, HECW1, MAP2K4, LEPR, SELENOM, OR4N5, TREM2, NUPR1, FSTL3, TREH, TAL1, SRP54, HAVCR2, PIK3CA, PEF1, MEF2D, GALR2, UBR1, TLK2, PLAU, LOXL2, TBX5, TAF6L, SNCA, SIRT2, ILK, TNF, RAP2A, GPX4, SLC9D1, SEMA6D, GALNTL6, TACR3, TRIM67, PECAM1, PELI1, MMP9, FABP5, LNPK, TSPO, SEPTIN7, IL12B, IBTK, SRGAP2, HSP90B1, RNF41, SPP1, IFNE, OR9K2, MAPK6, UPF1, NRAP, FOXA2, STON1, KLRC3, SEMG1, NTRK2, HDGF, PPME1, ZNF205, SLC4A1, PRKDC, FLCN, PPA2, OR4Q3, NCK2, SEMA6B, PYDC1, MACROH2A1, VPS45, PRKAG1, NANOS3, FUT6, ERCC6, LRP5, TBC1D4, TBX6, KLF3, HNF4A, FCGR3A, LRAT, NR2F2, SULT1A3, MBD3L4, NAGLU, MEIOC, GHITM, KDM5C, NPEPPS, PRKAG2, MYD88, GSK3A, RELB, ZDHHC1, TFRC, MYBPC3, KRAS, MPL, SLC38A7, TRAK2, NRCAM, SYT2, PKNOX2

Column: peerj-13-20467-s006.xlsx-c5_go_v2023_2_Hs_symbols-Unnamed_555
Genes (301): MCU, USP17L23, POLR2A, H2BC6, PPFIBP2, MSX1, IFNK, INHBB, PARN, SLC51A, MAK, ICE1, MYL12B, PCGF2, WNT11, RASGRF1, ORC6, NME5, MYH1, MT3, STAP1, GIPR, MPV17, KRT20, RPS6KB1, TP63, KLHL22, PLD1, MSI1, VPS37C, FIS1, PRKAG2, UBQLN2, PELI1, UBA2, MIS12, TMCO1, IRAK1, TAF7, PRKD1, SOCS2, MAP2K7, STUB1, PLXNC1, IDE, PMAIP1, LMO4, RAB7A, FKBP1B, PRKAR1A, RBFA, IL16, SEPTIN9, UST, NR1H2, HRH3, TLR2, IFNG, NARS1, HSPA1A, SNX5, RBM14, SAR1B, MBD3, MBOAT1, GOLGA3, PCSK2, SLC2A4, NUMA1, LPAR2, NRP1, STAT6, RAP2B, MMRN1, SIRT2, TBXT, RHOA, OAZ3, GIMAP8, TTBK1, TNFAIP3, USH2A, TOP1, NR1D1, FKBP1A, TREX1, NFE2L2, PIK3R2, KCTD10, PPP1CA, FGD6, GGA1, MAD2L2, SORBS1, ZPBP2, SNCA, PARP1, TBX6, ITGA4, HNF4G, SIRT6, ERCC2, IGBP1, MED21, PRKN, GHR, HEATR1, GCM1, FCMR, SYT3, PSEN1, UBASH3B, KCNE3, NOD2, TDRD9, YWHAB, MRPL22, LRRTM2, TRAPPC1, MAPK4, MCTS2, SEMG2, POLR1H, GRIN3B, DTYMK, TRIB1, PIK3R1, MORN3, MBD3L5, HLA-DMA, TLR6, PREPL, LMAN1, PRUNE1, IL12RB2, LNPK, NCKAP1, MAPK8IP2, TBC1D5, SMG9, RHOB, PELI2, SPRY2, IFNA17, ZDHHC11, NCAPG2, SLPI, GABRE, KIF20B, TADA2A, PSAP, LEP, MYO1G, FUT7, NHEJ1, TH, IGF1R, OBSL1, CNOT12, NR2F6, PRKAG3, SLC67A2, MET, SEMA4F, PTPN23, PLRG1, TRIM6, FLNA, RFTN1, GATA4, PFKL, IL18, NRG3, IL17F, MAD1L1, PENK, MAP2K5, HAX1, TSPYL5, KIF13A, SULT1A4, PUM2, SKOR2, OR4P4, GALT, PRMT6, SEC22B, TRAIP, PRRG2, PINK1, MRGPRX1, IMPACT, SEMA7A, TASOR, GSTM2, SPPL2B, PYDC2, WNT5A, YWHAE, GDF3, OSBP, GAP43, GOSR1, FYN, MERTK, SLC39A1, HES7, SPRY1, DNM1L, NR4A1, SLFN13, LOXL3, TEKT2, S100A12, PDGFRA, NUP155, PLCG2, FSTL4, NUDT21, RUBCN, NAIP, SLC37A4, EXO1, MPL, PPP1CC, IL13RA1, UPF2, PCSK5, SRP68, LRRC8A, FAM20B, FOXC2, TLR9, LIPA, TRUB1, PI4KB, G6PD, PITPNM3, KLRC4-KLRK1, USP47, NMUR2, USP10, TNFSF4, PLK2, UBR2, KDM8, SLC30A3, PER2, FZD7, TMEM165, NLRP3, ZAP70, TGFB1, KAT2B, RNF43, HECW2, LGALS8, SRSF10, HAUS4, VTI1A, NTRK1, TRIM68, GBP5, KRTAP24-1, EPB41L4B, GREB1L, ERFE, OR9Q1, SEPTIN12, OR4S1, TM4SF20, SGCD, STON2, QARS1, PLAUR, SERP1, MRPL30, NGF, FBXL16, SEMA6C, IGFBP3, USP6NL, LRIG1, ID2, LPCAT1, TTC39B, GAD2, SYT13, LAX1, P3H1, FGFR4, FZD10, SUV39H2, PTPRK, LRP6, MEGF11, KRT17, NEK6, NPPA, HDAC1, PLAG1

Column: peerj-13-20467-s006.xlsx-c5_go_v2023_2_Hs_symbols-Unnamed_556
Genes (306): TRAF6, FZD5, IL15, NSD1, PTH, MYH10, DUOX1, SYT15, PFKM, NFKB1, GABARAP, PIK3R2, PLD2, PDE1A, PELI3, TMBIM6, PLCH1, FSTL5, PHB1, NUMA1, TTBK2, METRNL, TNRC6A, MEP1A, GAS6, IRAK3, KRTAP25-1, YY1, POC1B, UCHL1, NGFR, KLRD1, ING1, GGA2, SNCB, TEKT3, STX18, OR9Q2, MBD4, PRKRIP1, PRKCA, FUT9, FGF13, EXOC1, GRIP1, GOLGA4, P3H2, PRKCD, NLRP7, SECISBP2, GCM2, NARS2, SUZ12, EPB41L5, KCTD13, OSBPL8, PTCH1, TRUB2, RAB11A, RUFY1, TAF9, PLK3, SRP72, NCAPH, PRKD2, UBA3, STXBP5, VPS4A, MBOAT2, SULT1B1, TOP1MT, KYNU, ERCC3, SLC11A2, LPIN1, LOX, MEGF8, STAT1, OR4Q2, SLC30A4, PTPRR, IL18R1, FCN1, MAP3K1, PLAGL1, PF4, KHDRBS1, FARS2, GOSR2, MED22, SEPTIN1, PIK3R6, TCAP, KCNE4, SCAP, NQO2, LIF, RASGRF2, PARP1, NCF1, PLXND1, SLC4A10, NODAL, NUMB, PARP3, MSI2, KIF13B, PGM5, H2BC7, PRKACA, UPF3A, FGG, S1PR2, MSX2, SLC38A1, TBC1D7, OCA2, SERPINF1, HCAR2, LPCAT2, OSBP, SNX6, MR1, NPPB, TSPYL6, PRKCB, GAB1, PYDC5, GRHL2, TDRKH, PPP1R15A, SLC9D1, MRPL23, MAPK8IP3, HEY1, MAD2L1, GADD45A, SIRT4, PLEKHA2, LRGUK, RAG2, USP45, TBC1D24, TNFRSF11A, MDK, IFNL1, TTPA, TNS2, TMEM175, IL17RA, TRAPPC10, SPRING1, USP8, PICALM, RNF44, POLR2B, TRIM68, GSTO1, H2BC11, SFRP1, PIP5K1A, NME8, WNT7A, UBXN8, WNT5A, TSTD1, SLC5A5, IL13RA1, PML, PPM1F, MYO10, TGFB2, MISP, LSM10, ICMT, FBXL17, MAPK14, SNIP1, FKBP1B, PIK3R5, HRH4, SRGAP2, LNPEP, IFNA2, HDAC2, MOSPD2, IRAK2, PPP1CB, N4BP1, MPZ, ID4, HSPA1B, IGF2, RAB18, LRIG2, KRT23, MALT1, TADA3, KAT5, HNRNPC, USP17L24, SEPTIN14, MAPK6, SLU7, TM2D1, FOXF1, RPTOR, OR4S2, SHMT1, WNT5B, NEK7, MPV17L2, FKBP1C, TRIM71, SPAG5, RIPK3, VASP, GANAB, SPRY2, ERN1, NPB, HAUS5, NR1H3, POLR2A, NRN1, DNPH1, QRICH2, ZDHHC2, GDF5, TCF7L2, TRIB2, SYT4, RGCC, VTI1B, SKP1, TRIM10, MBD3L1, STX7, NRARP, TIFAB, LACC1, USP22, MRPL32, TLR3, PELI2, TMEM168, LPL, YWHAE, PSAPL1, ZPR1, LGSN, VPS37D, FZD8, SGCE, LRRC8B, LBP, UBQLN1, NR3C1, IFNK, GABRG1, LOXL3, MSMP, NCKAP1L, ITGB3, TBXT, SOCS3, GATD1, PIP5K1C, STAT5B, GIT1, PRRG3, OBSCN, PRUNE2, MTBP, HELT, SEPTIN11, MIP, PCGF6, SEMA6D, SLC39A10, ZBTB1, RAP2C, GCG, ODAD3, IL10, PCSK6, PLA2G10, RHOJ, GHRH, NUP160, HLA-DMB, RBFOX1, FLOT1, PRPF19, NHP2, METTL14, GLA, IFIT5, SMIM14, FKBP1A, LRRTM3, RBM15, KIF26B, MAP10, INPP5A, NTRK2
